Paper: PMC8810795
Gene lists read by software from the paper's tables and supplementary files (Rummagene). Names were converted to human gene symbols, whatever the organism studied; row order is not kept.

Column: 41467_2021_27602_MOESM5_ESM.xlsx-Figure_9_f-Source_data_Figure_9F
Genes (56): AQP1, ATP1A1, CA2, CAV1, CCNO, CLDN10, CLDN15, CLDN3, CLDN4, CLDN7, CLDND1, CLDND2, CLIC6, COL1A1, COL1A2, EMILIN1, ESAM, FABP3, FBN1, FOXJ1, HEPH, HES1, JAM2, KLK4, KRT18, LMX1A, LY6E, MSX1, MSX2, NECTIN2, OTX2, PCDH1, PENK, PLVAP, RBP1, RTN1, SERPINB1, SLC12A4, SLC12A8, SLC16A10, SLC22A17, SLC2A1, SLC30A2, SLC35F1, SLC38A5, SLC39A10, SLC39A2, SLC43A3, SLC4A1AP, SLC4A2, SLC4A5, SLC67A1, SMIM1, TJP1, TJP2, TTR

Column: 41467_2021_27602_MOESM5_ESM.xlsx-Figure_10_e_f_and_g-Source_data_Figure_10_G
Genes (41): ABCA2, AQP1, ATP11B, ATP2B2, ATP2B3, CA2, CA3, CDHR1, CLDN1, CLDN19, CLDN2, CLDN3, CLDN5, CLIC6, COL1A1, FOXJ1, JAM2, KCNA3, KCNE4, KCNJ13, KLK4, KRT18, LMX1A, LRRC8C, LY6E, OCLN, OTX2, PCDH1, RSPO3, RTN1, SLC12A4, SLC12A7, SLC12A8, SLC39A12, SLC4A10, SLC4A5, SLC5A5, TJP1, TJP3, TTR, USH2A

Column: 41467_2021_27602_MOESM5_ESM.xlsx-Supplementary_Figure_S9-Unnamed_0
Genes (28): ARL13B, BBS1, BBS2, BBS4, CELSR2, CELSR3, CLDN10, CLDN15, CLDN3, CLDN4, CLDN7, CLDND1, CLDND2, CTNNA1, CTNNB1, CTNND1, IFT27, IFT88, JAM2, JAM3, KIF3A, NECTIN1, NECTIN2, PCDH1, RFX2, TJP1, TJP2, TJP3

Column: 41467_2021_27602_MOESM5_ESM.xlsx-Supplementary_Figure_S9-Unnamed_9
Genes (125): CA12, SLC10A3, SLC11A2, SLC12A2, SLC12A5, SLC12A7, SLC12A8, SLC12A9, SLC13A5, SLC16A10, SLC16A11, SLC16A14, SLC16A4, SLC16A5, SLC17A7, SLC18A3, SLC19A1, SLC19A3, SLC20A2, SLC22A17, SLC22A31, SLC22A5, SLC24A1, SLC24A3, SLC24A5, SLC25A12, SLC25A13, SLC25A17, SLC25A20, SLC25A23, SLC25A24, SLC25A25, SLC25A27, SLC25A28, SLC25A32, SLC25A35, SLC25A38, SLC25A39, SLC25A4, SLC25A42, SLC25A43, SLC25A44, SLC25A48, SLC25A5, SLC25A6, SLC26A1, SLC26A11, SLC26A6, SLC27A1, SLC27A5, SLC29A1, SLC29A2, SLC29A3, SLC29A4, SLC2A10, SLC2A11, SLC30A2, SLC30A3, SLC30A5, SLC30A6, SLC31A2, SLC32A1, SLC35A2, SLC35A5, SLC35B1, SLC35B3, SLC35D1, SLC35E1, SLC35E2B, SLC35E4, SLC35F1, SLC35F2, SLC35F3, SLC35F6, SLC35G1, SLC36A1, SLC37A1, SLC38A10, SLC38A5, SLC38A6, SLC39A1, SLC39A10, SLC39A12, SLC39A13, SLC39A14, SLC39A2, SLC39A4, SLC39A6, SLC39A7, SLC39A9, SLC3A2, SLC41A3, SLC43A1, SLC43A3, SLC44A4, SLC45A1, SLC45A2, SLC45A4, SLC46A1, SLC47A1, SLC48A1, SLC4A1AP, SLC4A2, SLC50A1, SLC51A, SLC5A12, SLC5A9, SLC67A1, SLC6A11, SLC6A17, SLC6A6, SLC7A1, SLC7A10, SLC7A6OS, SLC7A7, SLC8A2, SLC8B1, SLC9A5, SLC9A6, SLC9A7, SLC9A9, SLCO2A1, SLCO2B1, SLCO3A1, SLCO4A1
